Paper: PMC2832679
Source: Rummagene, which extracts columns of genes from supplementary tables. Genes are given as human symbols even where the study used another organism, and not in the table's order.

Column: pgen.1000869.s010.xls-LV_repressible-UCSC_known_gene
Caption: obtain 484 repressible integrants in 221 genes and 699 irrepressible integrants in 371 genes (**Table S2**)  Integration site mapping of the repressible and the irrepressible LV TrapSil populations. After proviral integration site mapping, the position of TrapSil integrants was determined relative to the trapped promoter for both the repressible and the irrepressible populations. More specifically, we computed two gene lists (LV repressible and LV irrepressible), which included all the trapped promoters with a single annotated transcriptional start site (TSS), which were further used to build Figure 1C. Each of these gene lists are represented by a table containing gene name (column 1), gene length (column 2), and integrant coordinate relative to the TSS of the gene (column 3). The gene name column can contain more than one identifier due to UCSC known gene annotation, which merges different gene annotations.(0.06 MB XLS)  Click here for additional data file
Genes (200): ADGRB3 MTHFD2 MAPK1IP1L SAFB2 ST13 SLC7A5 VPS11 PABPC1 TRIM27 KIFAP3 COX6B1 MTF2 FIGN SLC38A2 CDC25A RAD23B SMARCE1 HNRNPA2B1 RPS19 MAST3 PAWR DGKB GRK5 CACNA2D1 UBASH3B PTBP2 XPO5 B4GALT1 RPL22 RPL26 ANO2 GPRC5A SPEN CANX ABCF1 MRPS5 CCT3 SCD MTARC2 C2orf69 PGRMC2 GDPD1 S100A10 UBE2Z BMP2 CYCS WARS2 SLC7A11 RBM7 BOP1 AKAP6 PABPN1 LAMA5 SIAE ABCE1 ZNF251 NACC2 PA2G4 PRPF8 KIAA0825 IQGAP1 IPO9 RBM5 SLC6A16 MTM1 UCK2 NOLC1 MIDN VDAC2 SAFB ANTXR1 DEK SGO2 PIP4K2A TARS1 CCNT1 BUB3 EIF4A3 PXDN ACTN4 FTH1 MAGT1 PRKX KHSRP NUFIP2 TOX MRPL12 KHDRBS1 CHAC2 TMEM120B BHLHE40 PDE8B EDIL3 BAZ1B AGPS SUPT3H NPM1 FARSB PIK3CA RTN3 PDK1 MCL1 PPP1R15B MRPS9 FUBP1 RPL6 LDHA HSP90B1 FASN ARL5A RNF114 COX7B RPLP0 TMEM184C IL1RAPL2 STIP1 EIF3M ARL6IP1 PTDSS1 ATF1 PGAM1 CCT4 GNB1 CCNB1 RAB20 MTMR2 C1QBP TRIM24 MCUR1 RPS4X SRSF3 RYR2 UBR1 OLA1 SMOC1 CLYBL PRKDC USP24 ATP6V0D1 ZMPSTE24 TERF2 YBX1 KIF5B CKS2 YWHAE RBMS3 ABHD2 TICRR CAVIN1 UBE2G1 UBE2R2 NUDC CCT5 TFB1M LASP1 HLTF RHOF RFWD3 DARS1 YWHAG WNK1 KPNB1 BCL9L SERBP1 CNBP SUMO2 EIF2S3 ZRANB2 DSG2 PSMD12 SMARCC1 SRSF4 FXR2 FARSA IP6K1 LRRC59 FUS PPP3CC AP3S1 UBE2S ANXA2 IL6R PDE3A CBFB KRT7 GPHN AKAP13 POLR2A COL7A1 CCT7 HACD2 RPS16 CCNG1 ILRUN KYNU CDK12 KDM1A GLCCI1 TMEFF1 CTSC

Column: pgen.1000869.s010.xls-LV_irrepressible-UCSC_known_gene
Genes (319): GRB2 HCN1 IL1RAPL1 SRRT SLC38A4 ZC3H3 TMEM168 VEGFC PRSS12 SEH1L POLRMT LAMA5 CWC27 GBE1 TAP1 CANX EIF2S3 KPNB1 ACTN4 ZNFX1 CYTH3 MAPK1 CSNK2A1 VAPA CDC27 BMP2 RBBP4 HTT RRN3 CFAP47 CHPT1 PSMD12 CDH2 FBXW11 PPA1 TXNDC16 YWHAE EIF3M VPS13B RCOR1 PLA2G4A PROSER1 CDC73 ABCF1 AVEN MRPL13 EP300 PLEKHA3 ATG3 ATF2 PPP1R37 SNX32 GTF2F2 SEC11A FXR2 CYBRD1 PRMT3 ZNRF2 GCC2 PAPPA MACROD2 YWHAG PATL1 ZUP1 SLC7A5 MRPS31 CBFB CCNG1 HNRNPA2B1 PHF14 ESPL1 CCT3 MCTS1 APPL1 NIPAL2 PHF20L1 KLHL11 TRAF6 DDX1 ATF6 MARCHF6 ZNF280C EXOC4 CGAS TMEM135 COPA SUPT3H BACH2 PJA2 EIF2S2 NT5C2 LASP1 COG5 HSF1 ACOT8 RACGAP1 ZNF200 PPP1R15B FSTL5 DTWD2 TMEM65 IMMP1L PDE10A WDR36 NDC80 SIAE PRKAA2 PSPC1 ADCY9 WDR45B RPS6KA3 CAMSAP2 ETFA NLK SPECC1L STAT5B TRANK1 PAFAH1B2 CPSF6 RNF144B H3-3B KCTD20 PPP5C UBA3 NANOGP8 MTMR3 RPL22 RET SLC25A17 SGPP1 HMMR NSMCE1 NEIL3 KYNU METTL25 TAF4B LYPLA1 COPB2 SEC22B TNKS2 SRPRB PRKAG1 RAF1 REEP3 COX10 HIVEP1 METTL16 ARL9 HECTD2 PLK4 CCNF SNX8 PDE3A ZNF490 STK4 NELFB DSP MEGF9 GALNT17 HSF2 SMG7 CUTC COA1 ELOVL7 SPOCK3 ZFAND3 TMEM123 VCF2 NOSIP SLC38A2 SERBP1 PARD3B AKAP13 CASC3 G3BP1 MECP2 FAM3C AHR LMNB1 IL6R KHDRBS1 PSMB3 PTPN14 DDX23 PKD1L3 CDC16 AP3B1 SLC9A9 SESN3 FDX1 PITPNA YY1 ARL8B ME1 ZNF251 PHAX PPM1K LAMA2 MED13L MMD PARL RNF169 ZNF160 TTC33 ITGAV PA2G4 URB2 CCND1 DNAJC1 PPTC7 CDK17 GLCCI1 UTP18 ST13 SAFB LPIN2 DGKB SLC25A13 RPS14 STRN GNAT3 CEP152 DAZAP1 SPEN MRPL48 CEP57 PDCD4 EPHA2 ACOX1 GOLIM4 EFNA5 PRKAR2A SLC39A12 KIF5B FIGN SMARCC1 DSC2 PABPC1 STXBP1 KIF23 ULK2 AGPS JOSD1 ANP32B ARIH1 RBMS3 PPP1R12B CKAP2 RAP1GAP2 COPS3 SOCS7 TESC UNC13B USP14 IQGAP1 KIFAP3 MSH3 HOOK3 NUDT3 IP6K1 PACS1 NUP153 SNX24 SPCS2 PEX5L RHEB BICD2 NACC2 UBR1 RNF114 ADSS2 FEM1C FYTTD1 EYA3 FASN HSF2BP CGRRF1 HORMAD2 NUFIP2 OS9 MAOB SLC9D1 PARN PRPF3 HACD2 RBM7 OXCT1 SF3B1 RAB10 VRK1 SSU72 PHLPP1 NPM1 PSMD14 DEK TCERG1 LRP6 ANP32A PELP1 SP4 SMC3 UBE2E1 SMS GOLPH3 MTMR2 RFX1 USP13 BAG4 UBE2G1 ARID3A DENND4A SDC2 UBE2R2 YBX1 ARCN1 EIF4E EIF2B3 CSTPP1 ST6GALNAC4
